Paper: PMC9405961
Source: Rummagene, which extracts columns of genes from supplementary tables. Genes are given as human symbols even where the study used another organism, and not in the table's order.

Column: cancers-14-03951.nxml--Unnamed_5
Caption: interactions between the immune system and cancer cells, generating a total of 48 signatures (**Table 2**)  PanCancer IO 360 Biological SignaturesInhibitory Immune SignalingARG1CTLA4IL10Inflam ChemokineMyeloid InflamNOS2PD-1PD-L2TIGIT
Genes (6): PDCD1LG2, ARG1, NOS2, IL10, CTLA4, TIGIT
